Paper: PMC11042960 (part 3 of 3)
Gene lists read by software from the paper's tables and supplementary files (Rummagene). Names were converted to human gene symbols, whatever the organism studied; row order is not kept.

Column: aging-16-205711-s002.pdf-265-FAS
Genes (52): FASLG, FBP1, FCAR, FCER2, FCGR2A, FCGR2B, FCGR3B, FCN2, FCRL1, FCRL2, FCRL3, FCRL5, FCRL6, FCRLB, FEN1, FES, FETUB, FGF19, FGF2, FGF21, FGF23, FGF5, FGFBP1, FGFR2, FGR, FHIT, FIS1, FKBP1B, FKBP4, FKBP5, FLI1, FLRT2, FLT1, FLT3, FLT3LG, FLT4, FOLR1, FOLR2, FOLR3, FOXO1, FOXO3, FRZB, FST, FSTL3, FUCA1, FURIN, FUS, FUT8, FXN, FXYD5, FYB1, GAL

Column: aging-16-205711-s002.pdf-266-GALNT10
Genes (53): GALNT2, GALNT3, GALNT7, GAS6, GBP2, GCG, GCNT1, GDF15, GDF2, GDNF, GFAP, GFRA1, GFRA2, GFRA3, GGH, GGT1, GGT5, GHRL, GKN1, GLB1, GLO1, GLOD4, GLRX, GLT8D2, GMPR, GNE, GNLY, GOLM2, GOPC, GP1BA, GP2, GP6, GPA33, GPC1, GPC5, GPNMB, GPR37, GRAP2, GRK5, GRN, GRPEL1, GSAP, GSTA1, GSTA3, GSTP1, GUCA2A, GUSB, GYS1, GZMA, GZMB, GZMH, HAGH, HAO1

Column: aging-16-205711-s002.pdf-267-HARS1
Genes (53): HAVCR1, HAVCR2, HBEGF, HBQ1, HCLS1, HDGF, HEBP1, HEXIM1, HGF, HGS, HLA-DRA, HLA-E, HMBS, HMOX1, HMOX2, HNMT, HNRNPK, HPGDS, HS3ST3B1, HS6ST1, HSD11B1, HSPA1A, HSPB1, HSPB6, HSPG2, HTRA2, HYAL1, HYOU1, ICA1, ICAM1, ICAM2, ICAM3, ICAM4, ICAM5, ICOSLG, IDI2, IDS, IDUA, IFNG, IFNGR1, IFNGR2, IFNL1, IFNLR1, IGF1R, IGF2R, IGFBP1, IGFBP2, IGFBP3, IGFBP4, IGFBP6, IGFBP7, IGFBPL1, IGSF3

Column: aging-16-205711-s002.pdf-268-IGSF8
Genes (52): IKBKG, IKZF2, IL10, IL10RA, IL10RB, IL11, IL12B, IL12RB1, IL13, IL13RA1, IL15, IL15RA, IL16, IL17C, IL17D, IL17F, IL17RA, IL17RB, IL18, IL18BP, IL18R1, IL18RAP, IL19, IL1A, IL1B, IL1R1, IL1R2, IL1RAP, IL1RN, IL20RA, IL22RA1, IL2RA, IL32, IL33, IL33R, IL34, IL36R, IL3RA, IL4R, IL5RA, IL6, IL6R, IL6ST, IL7, IL7R, ILKAP, IMPA1, ING1, INHBC, INPP1, IPCEF1, IQGAP2

Column: aging-16-205711-s002.pdf-269-IRAG2
Genes (53): IRAK1, IRAK4, ISLR2, ISM1, ITGA11, ITGA5, ITGA6, ITGAM, ITGAV, ITGB1, ITGB1BP2, ITGB2, ITGB5, ITGB6, ITGB7, ITIH3, ITM2A, JAM2, JCHAIN, KAZALD1, KDR, KEL, KIFBP, KIR2DL3, KIR3DL1, KIRREL2, KIT, KITLG, KLB, KLK1, KLK10, KLK11, KLK12, KLK13, KLK14, KLK4, KLK6, KLK8, KLRB1, KLRD1, KRT18, KRT19, KRT5, KYAT1, KYNU, L1CAM, LACTB2, LAG3, LAIR1, LAIR2, LAMA4, LAMP2, LAMP3

Column: aging-16-205711-s002.pdf-270-LAT
Genes (52): LAT2, LAYN, LBP, LBR, LCN2, LDLR, LEFTY2, LEP, LEPR, LGALS1, LGALS3, LGALS4, LGALS8, LGALS9, LGMN, LHB, LIFR, LILRA2, LILRA5, LILRB1, LILRB2, LILRB4, LILRB5, LPCAT2, LPL, LPO, LRIG1, LRP1, LRP11, LRPAP1, LRRC25, LRRN1, LSP1, LTA, LTA4H, LTBP2, LTBP3, LTBR, LXN, LY6D, LY75, LY9, LY96, LYAR, LYN, LYPD3, LYPD8, MAD1L1, MAGED1, MANF, MANSC1, MAP2K6

Column: aging-16-205711-s002.pdf-271-MAP3K5
Genes (52): MAP4K5, MAPK9, MARCO, MASP1, MATN2, MATN3, MAVS, MAX, MB, MCAM, MCFD2, MDGA1, MDK, MED18, MEGF10, MEGF9, MEP1B, MEPE, MERTK, MESD, MET, METAP1D, METAP2, MFAP5, MFGE8, MGLL, MGMT, MIA, MIF, MILR1, MITD1, MLN, MME, MMP1, MMP10, MMP12, MMP13, MMP3, MMP7, MMP8, MMP9, MNDA, MOG, MPHOSPH8, MPI, MPIG6B, MPO, MSLN, MSMB, MSR1, MSRA, MSTN

Column: aging-16-205711-s002.pdf-272-MUC13
Genes (52): MUC16, MVK, MYOC, MZB1, MZT1, NAAA, NADK, NBL1, NBN, NCAM1, NCAM2, NCAN, NCF2, NCK2, NCR1, NCS1, NECTIN2, NECTIN4, NEFL, NELL1, NELL2, NFASC, NFATC1, NFATC3, NFKBIE, NID1, NID2, NINJ1, NME3, NMNAT1, NOMO1, NOS1, NOS3, NOTCH1, NOTCH3, NPDC1, NPPB, NPPC, NPTX1, NPTXR, NPY, NRCAM, NRP1, NRP2, NRTN, NSFL1C, NT5C3A, NT5E, NTF3, NTF4, NTRK2, NTRK3

Column: aging-16-205711-s002.pdf-273-NUB1
Genes (53): NUCB2, NUDC, NUDT2, NUDT5, OBP2B, ODAM, OGFR, OGN, OLR1, OMD, OMG, OPTC, OSCAR, OSM, OSMR, OXT, P4HB, PADI2, PADI4, PAEP, PAG1, PAK4, PAM, PAMR1, PAPPA, PARK7, PARP1, PCDH1, PCDH17, PCOLCE, PCSK9, PDCD1, PDCD1LG2, PDCD5, PDCD6, PDGFA, PDGFB, PDGFC, PDGFRA, PDGFRB, PDLIM7, PEAR1, PEBP1, PECAM1, PFKFB2, PGF, PGLYRP1, PI3, PIGR, PIK3AP1, PIK3IP1, PILRA, PILRB

Column: aging-16-205711-s002.pdf-274-PKLR
Genes (53): PLA2G10, PLA2G15, PLA2G1B, PLA2G2A, PLA2G4A, PLA2G7, PLAT, PLAU, PLAUR, PLIN1, PLIN3, PLPBP, PLTP, PLXDC1, PLXNA4, PLXNB2, PLXNB3, PM20D1, PMVK, PNLIPRP2, PNPT1, PODXL, PODXL2, POLR2F, PON2, PON3, PPCDC, PPIB, PPME1, PPP1R12A, PPP1R2, PPP1R9B, PPP3R1, PPY, PRCP, PRDX1, PRDX3, PRDX5, PRDX6, PRELP, PRKAB1, PRKAR1A, PRKRA, PRL, PROC, PROK1, PRSS2, PRSS27, PRSS8, PRTFDC1, PRTG, PRTN3, PSG1

Column: aging-16-205711-s002.pdf-275-PSIP1
Genes (53): PSME1, PSME2, PSMG3, PSPN, PSRC1, PTGDS, PTH1R, PTN, PTPN1, PTPN6, PTPRF, PTPRM, PTPRN2, PTPRS, PTS, PTX3, PVALB, PVR, PXN, QDPR, QPCT, RAB6A, RABEPK, RABGAP1L, RAD23B, RARRES1, RARRES2, RASSF2, RBKS, RBP2, RBP5, RCOR1, REG1A, REG1B, REG3A, REG4, RELT, REN, RET, RETN, RGMA, RGMB, RGS8, RHOC, RILP, RNASE3, RNASET2, ROBO1, ROBO2, ROR1, RP2, RRM2, RRM2B

Column: aging-16-205711-s002.pdf-276-RSPO1
Genes (53): RSPO3, RTBDN, RTN4R, RUVBL1, RWDD1, S100A11, S100A12, S100A16, S100A4, S100P, SAMD9L, SCAMP3, SCARA5, SCARB1, SCARB2, SCARF1, SCARF2, SCG2, SCG3, SCGB1A1, SCGB3A2, SCGN, SCLY, SCP2, SCRN1, SDC1, SDC4, SELE, SELP, SELPLG, SEMA3F, SEMA4C, SEMA4D, SEMA7A, SEPTIN9, SERPINA11, SERPINA12, SERPINA9, SERPINB1, SERPINB6, SERPINB8, SERPINB9, SERPINE1, SESTD1, SETMAR, SEZ6L, SEZ6L2, SF3B4, SFRP1, SFTPA1, SFTPA2, SFTPD, SH2B3

Column: aging-16-205711-s002.pdf-277-SH2D1A
Genes (53): SHMT1, SIAE, SIGLEC1, SIGLEC10, SIGLEC5, SIGLEC6, SIGLEC7, SIGLEC9, SIRPA, SIRPB1, SIRT2, SIT1, SKAP1, SKAP2, SLAMF1, SLAMF6, SLAMF7, SLAMF8, SLC16A1, SLC27A4, SLC39A14, SLC39A5, SLIT2, SLITRK2, SLITRK6, SMAD1, SMAD5, SMOC1, SMOC2, SMPD1, SMPDL3A, SNAP23, SNAP29, SNCG, SNX9, SOD1, SOD2, SORCS2, SORD, SORT1, SOST, SPARC, SPARCL1, SPINK1, SPINK4, SPINK5, SPINK6, SPINT1, SPINT2, SPOCK1, SPON1, SPON2, SPP1

Column: aging-16-205711-s002.pdf-278-SPRY2
Genes (53): CRIPTO, SRC, SRP14, SRPK2, SSC4D, SSC5D, ST3GAL1, ST6GAL1, STAMBP, STAT5B, STC1, STC2, STIP1, STK11, STK24, STK4, STX16, STX4, STX6, STX8, SUGT1, SULT1A1, SULT2A1, SUMF2, SUSD1, SUSD2, TACC3, TACSTD2, TAFA5, TARBP2, TBC1D17, TBC1D23, TBC1D5, TBCB, TBCC, TBL1X, TCL1A, TCN2, TDRKH, TEK, TFF1, TFF2, TFF3, TFPI, TFPI2, TFRC, TGFA, TGFB1, TGFBI, TGFBR2, TGFBR3, TGM2, THBD

Column: aging-16-205711-s002.pdf-279-THBS2
Genes (53): THBS4, THOP1, THPO, THY1, TIA1, TIE1, TIGAR, TIMD4, TIMP1, TIMP3, TIMP4, TINAGL1, TJAP1, TLR3, TMPRSS15, TMPRSS5, TMSB10, TNC, TNF, TNFAIP8, TNFRSF10A, TNFRSF10B, TNFRSF10C, TNFRSF11A, TNFRSF11B, TNFRSF12A, TNFRSF13B, TNFRSF13C, TNFRSF14, TNFRSF19, TNFRSF1A, TNFRSF1B, TNFRSF21, TNFRSF4, TNFRSF6B, TNFRSF8, TNFRSF9, TNFSF10, TNFSF11, TNFSF12, TNFSF13, TNFSF13B, TNFSF14, TNR, TNXB, TP53, TP53INP1, TPMT, TPP1, TPPP3, TPSAB1, TRAF2, TREM2

Column: aging-16-205711-s002.pdf-280-TREML2
Genes (53): TRIAP1, TRIM21, TRIM5, TSHB, TSPAN1, TST, TXLNA, TXNDC15, TXNDC5, TXNRD1, TYMP, TYRO3, UBAC1, ULBP2, UMOD, USO1, USP8, UXS1, VAMP5, VASH1, VASN, VAT1, VCAM1, VCAN, VEGFA, VEGFC, VEGFD, VMO1, VNN2, VPS37A, VPS53, VSIG4, VSIR, VSTM1, VSTM2L, VTA1, VTCN1, VWA1, VWC2, VWF, WARS1, WAS, WASF1, WASF3, WFDC12, WFDC2, WFIKKN1, WFIKKN2, WIF1, WWP2, XCL1, XG, XPNPEP2

Column: aging-16-205711-s002.pdf-282-Protein
Genes (58): AARSD1, ABHD14B, ABL1, ACAA1, ACAN, ACE2, ACOX1, ACP5, ACP6, ACVRL1, ACY1, ADA, ADA2, ADAM15, ADAM22, ADAM23, ADAM8, ADAMTS13, ADAMTS15, ADAMTS16, ADAMTS8, ADGRB3, ADGRE2, ADGRE5, ADGRG1, ADGRG2, ADH4, ADM, AFP, AGER, AGR2, AGR3, AGRN, AGRP, AGXT, AHCY, AHSP, AIF1, AIFM1, AKR1B1, AKR1C4, AKT1S1, AKT3, ALCAM, ALDH1A1, ALDH3A1, ALPP, AMBP, AMIGO2, AMN, AMY2A, AMY2B, ANG, ANGPT1, ANGPT2, ANGPTL1, ANGPTL2, ANGPTL3

Column: aging-16-205711-s002.pdf-283-ANGPTL4
Genes (59): ANGPTL7, ANKRD54, ANPEP, ANXA11, ANXA3, ANXA4, ANXA5, AOC1, AOC3, APBB1IP, APEX1, APLP1, APOH, APOM, APP, APRT, AREG, ARG1, ARHGAP1, ARHGAP25, ARSA, ARSB, ART3, ARTN, ASAH2, ASGR1, ATF2, ATG4A, ATOX1, ATP5IF1, ATP6V1F, ATXN10, AXIN1, AXL, AZU1, B4GALT1, B4GAT1, BACH1, BAG3, BAIAP2, BAMBI, BANK1, BAX, BCAM, BCAN, BCL2L11, BCR, BGN, BID, BIN2, BIRC2, BLMH, BLVRB, BMP4, BMP6, BOC, BPIFB1, BRK1, BSG

Column: aging-16-205711-s002.pdf-291-GALNT10
Genes (59): GALNT2, GALNT3, GALNT7, GAS6, GBP2, GCG, GCNT1, GDF15, GDF2, GDNF, GFAP, GFRA1, GFRA2, GFRA3, GGH, GGT1, GGT5, GHRL, GKN1, GLB1, GLO1, GLOD4, GLRX, GLT8D2, GMPR, GNE, GNLY, GOLM2, GOPC, GP1BA, GP2, GP6, GPA33, GPC1, GPC5, GPNMB, GPR37, GRAP2, GRK5, GRN, GRPEL1, GSAP, GSTA1, GSTA3, GSTP1, GUCA2A, GUSB, GYS1, GZMA, GZMB, GZMH, HAGH, HAO1, HARS1, HAVCR1, HAVCR2, HBEGF, HBQ1, HCLS1

Column: aging-16-205711-s002.pdf-292-HDGF
Genes (58): HEBP1, HEXIM1, HGF, HGS, HLA-DRA, HLA-E, HMOX1, HMOX2, HNMT, HNRNPK, HPGDS, HS3ST3B1, HS6ST1, HSD11B1, HSPA1A, HSPB1, HSPB6, HSPG2, HTRA2, HYAL1, HYOU1, ICA1, ICAM1, ICAM2, ICAM3, ICAM4, ICAM5, ICOSLG, IDI2, IDS, IDUA, IFNG, IFNGR1, IFNGR2, IFNL1, IFNLR1, IGF1R, IGF2R, IGFBP1, IGFBP2, IGFBP3, IGFBP4, IGFBP6, IGFBP7, IGFBPL1, IGSF3, IGSF8, IKBKG, IKZF2, IL10, IL10RA, IL10RB, IL11, IL12B, IL12RB1, IL13, IL13RA1, IL15

Column: aging-16-205711-s002.pdf-293-IL15RA
Genes (59): IL16, IL17C, IL17D, IL17F, IL17RA, IL17RB, IL18, IL18BP, IL18R1, IL18RAP, IL19, IL1A, IL1B, IL1R1, IL1R2, IL1RAP, IL1RN, IL20RA, IL22RA1, IL2RA, IL32, IL33, IL33R, IL34, IL36R, IL3RA, IL4R, IL5RA, IL6, IL6R, IL6ST, IL7, IL7R, ILKAP, IMPA1, ING1, INHBC, INPP1, IPCEF1, IQGAP2, IRAG2, IRAK1, IRAK4, ISLR2, ISM1, ITGA11, ITGA5, ITGA6, ITGAM, ITGAV, ITGB1, ITGB1BP2, ITGB2, ITGB5, ITGB6, ITGB7, ITIH3, ITM2A, JAM2

Column: aging-16-205711-s002.pdf-294-JCHAIN
Genes (58): KAZALD1, KDR, KEL, KIFBP, KIR2DL3, KIR3DL1, KIRREL2, KIT, KITLG, KLB, KLK1, KLK10, KLK11, KLK12, KLK13, KLK14, KLK4, KLK6, KLK8, KLRB1, KLRD1, KRT18, KRT19, KRT5, KYAT1, KYNU, L1CAM, LACTB2, LAG3, LAIR1, LAIR2, LAMA4, LAMP2, LAMP3, LAT, LAT2, LAYN, LBP, LBR, LCN2, LDLR, LEFTY2, LEP, LEPR, LGALS1, LGALS3, LGALS4, LGALS8, LGALS9, LGMN, LHB, LIFR, LILRA2, LILRA5, LILRB1, LILRB2, LILRB4, LILRB5

Column: aging-16-205711-s002.pdf-295-LPCAT2
Genes (58): LPL, LPO, LRIG1, LRP1, LRP11, LRPAP1, LRRC25, LRRN1, LSP1, LTA, LTA4H, LTBP2, LTBP3, LTBR, LXN, LY6D, LY75, LY9, LY96, LYAR, LYN, LYPD3, LYPD8, MAD1L1, MAGED1, MANF, MANSC1, MAP2K6, MAP3K5, MAP4K5, MARCO, MASP1, MATN2, MATN3, MAVS, MAX, MB, MCAM, MCFD2, MDGA1, MDK, MED18, MEGF10, MEGF9, MEP1B, MEPE, MERTK, MESD, MET, METAP1D, METAP2, MFAP5, MFGE8, MGLL, MGMT, MIA, MIF, MILR1

Column: aging-16-205711-s002.pdf-296-MITD1
Genes (59): MLN, MME, MMP1, MMP10, MMP12, MMP13, MMP3, MMP7, MMP8, MMP9, MNDA, MOG, MPHOSPH8, MPI, MPIG6B, MPO, MSLN, MSMB, MSR1, MSRA, MSTN, MUC13, MUC16, MVK, MYOC, MZB1, MZT1, NAAA, NADK, NBL1, NBN, NCAM1, NCAM2, NCAN, NCF2, NCK2, NCR1, NCS1, NECTIN2, NECTIN4, NEFL, NELL1, NELL2, NFASC, NFATC1, NFATC3, NFKBIE, NID1, NID2, NINJ1, NME3, NMNAT1, NOMO1, NOS1, NOS3, NOTCH1, NOTCH3, NPDC1, NPPB

Column: aging-16-205711-s002.pdf-297-NPPC
Genes (58): NPTX1, NPTXR, NPY, NRCAM, NRP1, NRP2, NRTN, NSFL1C, NT5C3A, NT5E, NTF3, NTF4, NTRK2, NTRK3, NUB1, NUCB2, NUDC, NUDT2, NUDT5, OBP2B, ODAM, OGFR, OGN, OLR1, OMD, OMG, OPTC, OSCAR, OSM, OSMR, OXT, P4HB, PADI2, PADI4, PAEP, PAG1, PAK4, PAM, PAMR1, PAPPA, PARK7, PARP1, PCDH1, PCDH17, PCOLCE, PCSK9, PDCD1, PDCD1LG2, PDCD5, PDCD6, PDGFA, PDGFB, PDGFC, PDGFRA, PDGFRB, PDLIM7, PEAR1, PEBP1

Column: aging-16-205711-s002.pdf-298-PECAM1
Genes (59): PFKFB2, PGF, PGLYRP1, PI3, PIGR, PIK3AP1, PIK3IP1, PILRA, PILRB, PKLR, PLA2G10, PLA2G15, PLA2G1B, PLA2G2A, PLA2G4A, PLA2G7, PLAT, PLAU, PLAUR, PLIN1, PLIN3, PLPBP, PLTP, PLXDC1, PLXNA4, PLXNB2, PLXNB3, PM20D1, PMVK, PNLIPRP2, PNPT1, PODXL, PODXL2, POLR2F, PON2, PON3, PPCDC, PPIB, PPME1, PPP1R12A, PPP1R2, PPP1R9B, PPP3R1, PPY, PRCP, PRDX1, PRDX3, PRDX5, PRDX6, PRELP, PRKAB1, PRKAR1A, PRKRA, PRL, PROC, PROK1, PRSS2, PRSS27, PRSS8

Column: aging-16-205711-s002.pdf-299-PRTFDC1
Genes (59): PRTG, PRTN3, PSG1, PSIP1, PSME1, PSME2, PSMG3, PSPN, PSRC1, PTGDS, PTH1R, PTN, PTPN1, PTPN6, PTPRF, PTPRM, PTPRN2, PTPRS, PTS, PTX3, PVALB, PVR, PXN, QDPR, QPCT, RABEPK, RABGAP1L, RAD23B, RARRES1, RARRES2, RASSF2, RBKS, RBP2, RBP5, RCOR1, REG1A, REG1B, REG3A, REG4, RELT, REN, RET, RETN, RGMA, RGMB, RGS8, RHOC, RILP, RNASE3, RNASET2, ROBO1, ROBO2, ROR1, RP2, RRM2, RRM2B, RSPO1, RSPO3, RTBDN

Column: aging-16-205711-s002.pdf-300-RTN4R
Genes (59): RUVBL1, RWDD1, S100A11, S100A12, S100A16, S100A4, S100P, SAMD9L, SCAMP3, SCARA5, SCARB1, SCARB2, SCARF1, SCARF2, SCG2, SCG3, SCGB1A1, SCGB3A2, SCGN, SCLY, SCP2, SCRN1, SDC1, SDC4, SELE, SELP, SELPLG, SEMA3F, SEMA4C, SEMA4D, SEMA7A, SEPTIN9, SERPINA11, SERPINA12, SERPINA9, SERPINB1, SERPINB6, SERPINB8, SERPINB9, SERPINE1, SESTD1, SETMAR, SEZ6L, SEZ6L2, SF3B4, SFRP1, SFTPA1, SFTPA2, SFTPD, SH2B3, SH2D1A, SHMT1, SIAE, SIGLEC1, SIGLEC10, SIGLEC5, SIGLEC6, SIGLEC7, SIGLEC9

Column: aging-16-205711-s002.pdf-301-SIRPA
Genes (59): SIRPB1, SIRT2, SIT1, SKAP1, SKAP2, SLAMF1, SLAMF6, SLAMF7, SLAMF8, SLC16A1, SLC27A4, SLC39A14, SLC39A5, SLIT2, SLITRK2, SLITRK6, SMAD1, SMAD5, SMOC1, SMOC2, SMPD1, SMPDL3A, SNAP23, SNAP29, SNCG, SNX9, SOD1, SOD2, SORCS2, SORD, SORT1, SOST, SPARC, SPARCL1, SPINK1, SPINK4, SPINK5, SPINK6, SPINT1, SPINT2, SPOCK1, SPON1, SPON2, SPP1, SPRY2, SRC, SRP14, SRPK2, SSC4D, SSC5D, ST3GAL1, ST6GAL1, STAMBP, STAT5B, STC1, STC2, STIP1, STK11, STK24

Column: aging-16-205711-s002.pdf-302-STK4
Genes (59): CRIPTO, STX16, STX4, STX6, STX8, SUGT1, SULT1A1, SULT2A1, SUMF2, SUSD1, SUSD2, TACC3, TACSTD2, TAFA5, TARBP2, TBC1D17, TBC1D23, TBC1D5, TBCB, TBCC, TBL1X, TCL1A, TCN2, TDRKH, TEK, TFF1, TFF2, TFF3, TFPI, TFPI2, TFRC, TGFA, TGFB1, TGFBI, TGFBR2, TGFBR3, TGM2, THBD, THBS2, THBS4, THOP1, THPO, THY1, TIA1, TIE1, TIGAR, TIMD4, TIMP1, TIMP3, TIMP4, TINAGL1, TJAP1, TLR3, TMPRSS15, TMPRSS5, TMSB10, TNC, TNF, TNFAIP8

Column: aging-16-205711-s002.pdf-303-TNFRSF10A
Genes (59): TNFRSF10B, TNFRSF10C, TNFRSF11A, TNFRSF11B, TNFRSF12A, TNFRSF13B, TNFRSF13C, TNFRSF14, TNFRSF19, TNFRSF1A, TNFRSF1B, TNFRSF21, TNFRSF4, TNFRSF6B, TNFRSF8, TNFRSF9, TNFSF10, TNFSF11, TNFSF12, TNFSF13, TNFSF13B, TNFSF14, TNR, TNXB, TP53, TP53INP1, TPMT, TPP1, TPPP3, TPSAB1, TRAF2, TREM2, TREML2, TRIAP1, TRIM21, TRIM5, TSHB, TSPAN1, TST, TXLNA, TXNDC15, TXNDC5, TXNRD1, TYMP, TYRO3, UBAC1, ULBP2, UMOD, USO1, USP8, UXS1, VAMP5, VASH1, VASN, VAT1, VCAM1, VCAN, VEGFA, VEGFC

Column: aging-16-205711-s002.pdf-304-VEGFD
Genes (30): VMO1, VNN2, VPS37A, VPS53, VSIG4, VSIR, VSTM1, VSTM2L, VTA1, VTCN1, VWA1, VWC2, VWF, WARS1, WASF1, WASF3, WFDC12, WFDC2, WFIKKN1, WFIKKN2, WIF1, WWP2, XCL1, XG, XPNPEP2, XRCC4, YES1, YTHDF3, ZBTB16, ZBTB17

Column: aging-16-205711-s002.pdf-305-Protein
Genes (57): AARSD1, ABHD14B, ABL1, ACAA1, ACAN, ACE2, ACOX1, ACP5, ACP6, ACVRL1, ACY1, ADA, ADA2, ADAM15, ADAM22, ADAM23, ADAM8, ADAMTS13, ADAMTS15, ADAMTS16, ADAMTS8, ADGRB3, ADGRE2, ADGRE5, ADGRG1, ADGRG2, ADH4, ADM, AFP, AGER, AGR2, AGR3, AGRN, AGRP, AGXT, AHCY, AHSP, AIF1, AIFM1, AKR1B1, AKR1C4, AKT1S1, AKT3, ALCAM, ALDH1A1, ALDH3A1, ALPP, AMBP, AMIGO2, AMN, AMY2A, AMY2B, ANG, ANGPT1, ANGPT2, ANGPTL1, ANGPTL2

Column: aging-16-205711-s002.pdf-306-ANGPTL3
Genes (58): ANGPTL4, ANGPTL7, ANKRD54, ANPEP, ANXA11, ANXA3, ANXA4, ANXA5, AOC1, AOC3, APBB1IP, APEX1, APLP1, APOH, APOM, APP, APRT, AREG, ARG1, ARHGAP1, ARHGAP25, ARSA, ARSB, ART3, ARTN, ASAH2, ASGR1, ATF2, ATG4A, ATOX1, ATP5IF1, ATP6V1F, ATXN10, AXIN1, AXL, AZU1, B4GALT1, B4GAT1, BACH1, BAG3, BAIAP2, BAMBI, BANK1, BAX, BCAM, BCAN, BCL2L11, BCR, BGN, BID, BIN2, BIRC2, BLMH, BLVRB, BMP4, BMP6, BOC, BPIFB1

Column: aging-16-205711-s002.pdf-307-BRK1
Genes (58): BSG, BST1, BST2, BTC, BTN2A1, BTN3A2, C19orf12, C1QA, C1QTNF1, C2, C2CD2L, C4BPB, CA1, CA11, CA12, CA13, CA14, CA2, CA3, CA4, CA5A, CA6, CA9, CALB1, CALCA, CALCOCO1, CAMKK1, CANT1, CAPG, CARHSP1, CASP1, CASP10, CASP2, CASP3, CASP8, CBLIF, CBLN4, CC2D1A, CCDC80, CCL11, CCL13, CCL14, CCL15, CCL16, CCL17, CCL18, CCL19, CCL2, CCL20, CCL21, CCL22, CCL23, CCL24, CCL25, CCL26, CCL27, CCL28, CCL3

Column: aging-16-205711-s002.pdf-308-CCL4
Genes (58): CCL5, CCL7, CCL8, CCN1, CCN2, CCN3, CCN4, CCN5, CCS, CD109, CD14, CD160, CD163, CD164, CD177, CD1C, CD200, CD200R1, CD207, CD209, CD22, CD244, CD27, CD274, CD276, CD28, CD2AP, CD300C, CD300E, CD300LF, CD300LG, CD302, CD33, CD34, CD38, CD4, CD40, CD40LG, CD46, CD48, CD5, CD55, CD58, CD59, CD6, CD63, CD69, CD70, CD74, CD79B, CD83, CD84, CD8A, CD93, CD99, CD99L2, CDC27, CDC37

Column: aging-16-205711-s002.pdf-309-CDCP1
Genes (57): CDH1, CDH15, CDH17, CDH2, CDH3, CDH5, CDH6, CDHR1, CDHR2, CDHR5, CDKN1A, CDKN2D, CDNF, CDON, CDSN, CEACAM1, CEACAM21, CEACAM3, CEACAM5, CEACAM8, CEBPB, CELA3A, CEP20, CEP43, CEP85, CERT1, CES1, CES2, CES3, CETN2, CFC1, CGA, CGREF1, CHAC2, CHGB, CHI3L1, CHIT1, CHL1, CHMP1A, CHRDL1, CHRDL2, CIAPIN1, CKAP4, CLC, CLEC10A, CLEC11A, CLEC14A, CLEC1A, CLEC1B, CLEC4A, CLEC4C, CLEC4D, CLEC4G, CLEC5A, CLEC6A, CLEC7A, CLIP2

Column: aging-16-205711-s002.pdf-310-CLMP
Genes (58): CLPS, CLSPN, CLSTN2, CLTA, CLUL1, CNDP1, CNPY2, CNPY4, CNST, CNTN1, CNTN2, CNTN3, CNTN4, CNTN5, CNTNAP2, COL18A1, COL1A1, COL4A1, COL6A3, COL9A1, COLEC12, COMP, COMT, CORO1A, COX5B, CPA1, CPA2, CPB1, CPE, CPM, CPPED1, CPVL, CPXM1, CR2, CRACR2A, CRADD, CREG1, CRELD2, CRH, CRHBP, CRIM1, CRIP2, CRISP2, CRKL, CRLF1, CRNN, CRTAC1, CRTAM, CSF1, CSF2RA, CSF3, CST3, CST5, CST6, CST7, CTF1, CTRB1, CTRC

Column: aging-16-205711-s002.pdf-311-CTSB
Genes (56): CTSC, CTSD, CTSF, CTSH, CTSL, CTSO, CTSS, CTSV, CTSZ, CX3CL1, CXADR, CXCL1, CXCL10, CXCL11, CXCL12, CXCL13, CXCL14, CXCL16, CXCL17, CXCL3, CXCL5, CXCL6, CXCL8, CXCL9, DAB2, DAG1, DAPP1, DARS1, DBI, DBNL, DCBLD2, DCN, DCTN1, DCTN2, DCTPP1, DCXR, DDAH1, DDC, DDR1, DECR1, DFFA, DIABLO, DKK1, DKK3, DKK4, DKKL1, DLK1, DLL1, DNAJA2, DNAJB1, DNAJB8, DNER, DNMBP, DNPH1, DOK2, RIGI

Column: aging-16-205711-s002.pdf-312-DPEP1
Genes (57): DPEP2, DPP10, DPP4, DPP6, DPP7, DPT, DPY30, DRAXIN, DRG2, DSC2, DSG2, DSG3, DSG4, DTX3, DUSP3, EBAG9, ECE1, EDA2R, EDAR, EDIL3, EFEMP1, EFNA1, EFNA4, EGF, EGFL7, EGFR, EGLN1, EIF4B, EIF4G1, ELOA, ENAH, ENG, ENO1, ENO2, ENPP2, ENPP5, ENPP7, ENTPD2, ENTPD5, ENTPD6, EPCAM, EPHA1, EPHA2, EPHB4, EPHB6, EPO, EPS8L2, ERBB2, ERBB3, ERBB4, ERBIN, EREG, ERP44, ESAM, ESM1, EZR, F11R

Column: aging-16-205711-s002.pdf-313-F2R
Genes (58): F3, F7, F9, FABP1, FABP2, FABP4, FABP5, FABP6, FABP9, FADD, FAM3B, FAM3C, FAP, FAS, FASLG, FBP1, FCAR, FCER2, FCGR2A, FCGR2B, FCGR3B, FCN2, FCRL1, FCRL2, FCRL3, FCRL5, FCRL6, FCRLB, FEN1, FES, FETUB, FGF19, FGF2, FGF21, FGF23, FGF5, FGFBP1, FGFR2, FGR, FHIT, FIS1, FKBP1B, FKBP4, FKBP5, FLI1, FLRT2, FLT1, FLT3, FLT3LG, FLT4, FOLR1, FOLR2, FOLR3, FOXO1, FOXO3, FRZB, FST, FSTL3

Column: aging-16-205711-s002.pdf-314-FUCA1
Genes (57): FURIN, FUS, FUT8, FXN, FXYD5, FYB1, GAL, GALNT10, GALNT2, GALNT3, GALNT7, GAS6, GBP2, GCG, GCNT1, GDF15, GDF2, GDNF, GFAP, GFRA1, GFRA2, GFRA3, GGH, GGT1, GGT5, GHRL, GKN1, GLB1, GLO1, GLOD4, GLRX, GLT8D2, GMPR, GNE, GNLY, GOLM2, GOPC, GP1BA, GP2, GP6, GPA33, GPC1, GPC5, GPNMB, GPR37, GRAP2, GRK5, GRN, GRPEL1, GSAP, GSTA1, GSTA3, GSTP1, GUCA2A, GUSB, GYS1, GZMA

Column: aging-16-205711-s002.pdf-315-GZMB
Genes (58): GZMH, HAGH, HAO1, HARS1, HAVCR1, HAVCR2, HBEGF, HBQ1, HCLS1, HDGF, HEBP1, HEXIM1, HGF, HGS, HLA-DRA, HLA-E, HMOX1, HMOX2, HNMT, HNRNPK, HPGDS, HS3ST3B1, HS6ST1, HSD11B1, HSPA1A, HSPB1, HSPB6, HSPG2, HTRA2, HYAL1, HYOU1, ICA1, ICAM1, ICAM2, ICAM3, ICAM4, ICAM5, ICOSLG, IDI2, IDS, IDUA, IFNG, IFNGR1, IFNGR2, IFNL1, IFNLR1, IGF1R, IGF2R, IGFBP1, IGFBP2, IGFBP3, IGFBP4, IGFBP6, IGFBP7, IGFBPL1, IGSF3, IGSF8, IKBKG

Column: aging-16-205711-s002.pdf-316-IKZF2
Genes (57): IL10, IL10RA, IL10RB, IL11, IL12B, IL12RB1, IL13, IL13RA1, IL15, IL15RA, IL16, IL17C, IL17D, IL17F, IL17RA, IL17RB, IL18, IL18BP, IL18R1, IL18RAP, IL19, IL1A, IL1B, IL1R1, IL1R2, IL1RAP, IL1RN, IL20RA, IL22RA1, IL2RA, IL32, IL33, IL33R, IL34, IL36R, IL3RA, IL4R, IL5RA, IL6, IL6R, IL6ST, IL7, IL7R, ILKAP, IMPA1, ING1, INHBC, INPP1, IPCEF1, IQGAP2, IRAG2, IRAK1, IRAK4, ISLR2, ISM1, ITGA11, ITGA5

Column: aging-16-205711-s002.pdf-317-ITGA6
Genes (58): ITGAM, ITGAV, ITGB1, ITGB1BP2, ITGB2, ITGB5, ITGB6, ITGB7, ITIH3, ITM2A, JAM2, JCHAIN, KAZALD1, KDR, KEL, KIFBP, KIR2DL3, KIR3DL1, KIRREL2, KIT, KITLG, KLB, KLK1, KLK10, KLK11, KLK12, KLK13, KLK14, KLK4, KLK6, KLK8, KLRB1, KLRD1, KRT18, KRT19, KRT5, KYAT1, KYNU, L1CAM, LACTB2, LAG3, LAIR1, LAIR2, LAMA4, LAMP2, LAMP3, LAT, LAT2, LAYN, LBP, LBR, LCN2, LDLR, LEFTY2, LEP, LEPR, LGALS1, LGALS3

Column: aging-16-205711-s002.pdf-318-LGALS4
Genes (57): LGALS8, LGALS9, LGMN, LHB, LIFR, LILRA2, LILRA5, LILRB1, LILRB2, LILRB4, LILRB5, LPCAT2, LPL, LPO, LRIG1, LRP1, LRP11, LRPAP1, LRRC25, LRRN1, LSP1, LTA, LTA4H, LTBP2, LTBP3, LTBR, LXN, LY6D, LY75, LY9, LY96, LYAR, LYN, LYPD3, LYPD8, MAD1L1, MAGED1, MANF, MANSC1, MAP2K6, MAP3K5, MAP4K5, MARCO, MASP1, MATN2, MATN3, MAVS, MAX, MB, MCAM, MCFD2, MDGA1, MDK, MED18, MEGF10, MEGF9, MEP1B

Column: aging-16-205711-s002.pdf-319-MEPE
Genes (57): MERTK, MESD, MET, METAP1D, METAP2, MFAP5, MFGE8, MGLL, MGMT, MIA, MIF, MILR1, MITD1, MLN, MME, MMP1, MMP10, MMP12, MMP13, MMP3, MMP7, MMP8, MMP9, MNDA, MOG, MPHOSPH8, MPI, MPIG6B, MPO, MSLN, MSMB, MSR1, MSRA, MSTN, MUC13, MUC16, MVK, MYOC, MZB1, MZT1, NAAA, NADK, NBL1, NBN, NCAM1, NCAM2, NCAN, NCF2, NCK2, NCR1, NCS1, NECTIN2, NECTIN4, NEFL, NELL1, NELL2, NFASC

Column: aging-16-205711-s002.pdf-320-NFATC1
Genes (57): NFATC3, NFKBIE, NID1, NID2, NINJ1, NME3, NMNAT1, NOMO1, NOS1, NOS3, NOTCH1, NOTCH3, NPDC1, NPPB, NPPC, NPTX1, NPTXR, NPY, NRCAM, NRP1, NRP2, NRTN, NSFL1C, NT5C3A, NT5E, NTF3, NTF4, NTRK2, NTRK3, NUB1, NUCB2, NUDC, NUDT2, NUDT5, OBP2B, ODAM, OGFR, OGN, OLR1, OMD, OMG, OPTC, OSCAR, OSM, OSMR, OXT, P4HB, PADI2, PADI4, PAEP, PAG1, PAK4, PAM, PAMR1, PAPPA, PARK7, PARP1

Column: aging-16-205711-s002.pdf-321-PCDH1
Genes (58): PCDH17, PCOLCE, PCSK9, PDCD1, PDCD1LG2, PDCD5, PDCD6, PDGFA, PDGFB, PDGFC, PDGFRA, PDGFRB, PDLIM7, PEAR1, PEBP1, PECAM1, PFKFB2, PGF, PGLYRP1, PI3, PIGR, PIK3AP1, PIK3IP1, PILRA, PILRB, PKLR, PLA2G10, PLA2G15, PLA2G1B, PLA2G2A, PLA2G4A, PLA2G7, PLAT, PLAU, PLAUR, PLIN1, PLIN3, PLPBP, PLTP, PLXDC1, PLXNA4, PLXNB2, PLXNB3, PM20D1, PMVK, PNLIPRP2, PNPT1, PODXL, PODXL2, POLR2F, PON2, PON3, PPCDC, PPIB, PPME1, PPP1R12A, PPP1R2, PPP1R9B

Column: aging-16-205711-s002.pdf-322-PPP3R1
Genes (58): PPY, PRCP, PRDX1, PRDX3, PRDX5, PRDX6, PRELP, PRKAB1, PRKAR1A, PRKRA, PRL, PROC, PROK1, PRSS2, PRSS27, PRSS8, PRTFDC1, PRTG, PRTN3, PSG1, PSIP1, PSME1, PSME2, PSMG3, PSPN, PSRC1, PTGDS, PTH1R, PTN, PTPN1, PTPN6, PTPRF, PTPRM, PTPRN2, PTPRS, PTS, PTX3, PVALB, PVR, PXN, QDPR, QPCT, RABEPK, RABGAP1L, RAD23B, RARRES1, RARRES2, RASSF2, RBKS, RBP2, RBP5, RCOR1, REG1A, REG1B, REG3A, REG4, RELT, REN

Column: aging-16-205711-s002.pdf-323-RET
Genes (58): RETN, RGMA, RGMB, RGS8, RHOC, RILP, RNASE3, RNASET2, ROBO1, ROBO2, ROR1, RP2, RRM2, RRM2B, RSPO1, RSPO3, RTBDN, RTN4R, RUVBL1, RWDD1, S100A11, S100A12, S100A16, S100A4, S100P, SAMD9L, SCAMP3, SCARA5, SCARB1, SCARB2, SCARF1, SCARF2, SCG2, SCG3, SCGB1A1, SCGB3A2, SCGN, SCLY, SCP2, SCRN1, SDC1, SDC4, SELE, SELP, SELPLG, SEMA3F, SEMA4C, SEMA4D, SEMA7A, SEPTIN9, SERPINA11, SERPINA12, SERPINA9, SERPINB1, SERPINB6, SERPINB8, SERPINB9, SERPINE1

Column: aging-16-205711-s002.pdf-324-SESTD1
Genes (58): SETMAR, SEZ6L, SEZ6L2, SF3B4, SFRP1, SFTPA1, SFTPA2, SFTPD, SH2B3, SH2D1A, SHMT1, SIAE, SIGLEC1, SIGLEC10, SIGLEC5, SIGLEC6, SIGLEC7, SIGLEC9, SIRPA, SIRPB1, SIRT2, SIT1, SKAP1, SKAP2, SLAMF1, SLAMF6, SLAMF7, SLAMF8, SLC16A1, SLC27A4, SLC39A14, SLC39A5, SLIT2, SLITRK2, SLITRK6, SMAD1, SMAD5, SMOC1, SMOC2, SMPD1, SMPDL3A, SNAP23, SNAP29, SNCG, SNX9, SOD1, SOD2, SORCS2, SORD, SORT1, SOST, SPARC, SPARCL1, SPINK1, SPINK4, SPINK5, SPINK6, SPINT1

Column: aging-16-205711-s002.pdf-325-SPINT2
Genes (58): CRIPTO, SPOCK1, SPON1, SPON2, SPP1, SPRY2, SRC, SRP14, SRPK2, SSC4D, SSC5D, ST3GAL1, ST6GAL1, STAMBP, STAT5B, STC1, STC2, STIP1, STK11, STK24, STK4, STX16, STX4, STX6, STX8, SUGT1, SULT1A1, SULT2A1, SUMF2, SUSD1, SUSD2, TACC3, TACSTD2, TAFA5, TARBP2, TBC1D17, TBC1D23, TBC1D5, TBCB, TBCC, TBL1X, TCL1A, TCN2, TDRKH, TEK, TFF1, TFF2, TFF3, TFPI, TFPI2, TFRC, TGFA, TGFB1, TGFBI, TGFBR2, TGFBR3, TGM2, THBD

Column: aging-16-205711-s002.pdf-326-THBS2
Genes (58): THBS4, THOP1, THPO, THY1, TIA1, TIE1, TIGAR, TIMD4, TIMP1, TIMP3, TIMP4, TINAGL1, TJAP1, TLR3, TMPRSS15, TMPRSS5, TMSB10, TNC, TNF, TNFAIP8, TNFRSF10A, TNFRSF10B, TNFRSF10C, TNFRSF11A, TNFRSF11B, TNFRSF12A, TNFRSF13B, TNFRSF13C, TNFRSF14, TNFRSF19, TNFRSF1A, TNFRSF1B, TNFRSF21, TNFRSF4, TNFRSF6B, TNFRSF8, TNFRSF9, TNFSF10, TNFSF11, TNFSF12, TNFSF13, TNFSF13B, TNFSF14, TNR, TNXB, TP53, TP53INP1, TPMT, TPP1, TPPP3, TPSAB1, TRAF2, TREM2, TREML2, TRIAP1, TRIM21, TRIM5, TSHB

Column: aging-16-205711-s002.pdf-327-TSPAN1
Genes (52): TST, TXLNA, TXNDC15, TXNDC5, TXNRD1, TYMP, TYRO3, UBAC1, ULBP2, UMOD, USO1, USP8, UXS1, VAMP5, VASH1, VASN, VAT1, VCAM1, VCAN, VEGFA, VEGFC, VEGFD, VMO1, VNN2, VPS37A, VPS53, VSIG4, VSIR, VSTM1, VSTM2L, VTA1, VTCN1, VWA1, VWC2, VWF, WARS1, WASF1, WASF3, WFDC12, WFDC2, WFIKKN1, WFIKKN2, WIF1, WWP2, XCL1, XG, XPNPEP2, XRCC4, YES1, YTHDF3, ZBTB16, ZBTB17

Column: aging-16-205711-s003.pdf-0-Unnamed_0
Genes (34): ADGRG2, AMY2B, CCL15, CD109, CD209, CD34, CDH15, CRIPTO, CX3CL1, ERBB4, FGF19, GOLM2, ICAM5, ISLR2, KEL, KLK1, LAMP3, LEFTY2, LGALS4, LGALS8, MNDA, MUC13, NRCAM, PECAM1, PODXL, PTPRM, REG1A, REG1B, SCG2, SCGN, SEMA4C, SFTPD, VAMP5, VTCN1

Column: aging-16-205711-s003.pdf-2-Unnamed_0
Genes (45): ADAM15, ADGRG1, ADGRG2, AMY2A, AMY2B, BST2, CA4, CCL15, CCL28, CD109, CD209, CD34, CD58, CDH17, CLEC14A, CTSS, CX3CL1, DPP10, DRAXIN, EFNA1, F2R, FCGR2B, FGF19, FGFR2, FLT4, FOLR1, GKN1, GOLM2, ICAM2, ICAM5, IDS, ISLR2, ITGA6, ITGB1, KEL, KLK1, LEFTY2, MNDA, MUC13, NELL2, NME3, NRCAM, PECAM1, PLAT, PODXL

Column: aging-16-205711-s003.pdf-3-PTPRM_8
Genes (27): ADGRG2, AMY2B, CCL15, CD109, CD209, CD34, CDH15, CX3CL1, ERBB4, FGF19, GOLM2, ICAM5, ISLR2, KEL, KLK1, LAMP3, LEFTY2, LGALS4, LGALS8, MUC13, NRCAM, PECAM1, PODXL, PTPRM, REG1A, REG1B, SCG2

Column: aging-16-205711-s003.pdf-4-Protein
Genes (41): ADGRG1, ADGRG2, AMY2A, AMY2B, CA4, CCL15, CD109, CD209, CD34, CDH15, CLEC14A, CTSS, CX3CL1, EFNA1, ERBB4, FGF19, GOLM2, GP2, ICAM2, ICAM5, ISLR2, KLK1, LEFTY2, LGALS4, MET, NELL2, NRCAM, PECAM1, PODXL, PRSS27, PTPRM, REG1A, REG1B, SCG2, SCGN, SELE, SEMA3F, SEMA4C, SFTPA2, SFTPD, TGFBR2

Column: aging-16-205711-s003.pdf-5-Protein
Genes (47): ADAM15, ADGRG1, ADGRG2, AMY2A, AMY2B, BST2, CA4, CCL15, CCL28, CD109, CD209, CD34, CD58, CDH17, CLEC14A, CTSS, CX3CL1, DPP10, DRAXIN, EFNA1, F2R, FCGR2B, FGF19, FGFR2, FLT4, FOLR1, GKN1, GOLM2, ICAM2, ICAM5, IDS, ISLR2, ITGA6, ITGB1, KEL, KLK1, LEFTY2, MUC13, NELL2, NME3, NRCAM, PECAM1, PLAT, PODXL, PTPRM, REG1A, REG1B

Column: aging-16-205711-s003.pdf-6-S100A16_3
Genes (32): ADGRG2, AMY2B, CCL15, CD109, CD209, CD34, CDH15, CRIPTO, CX3CL1, ERBB4, FGF19, GOLM2, ICAM5, ISLR2, KEL, KLK1, LAMP3, LEFTY2, LGALS4, LGALS8, MNDA, MUC13, NRCAM, PECAM1, PODXL, PTPRM, REG1A, REG1B, SCG2, SCGN, SEMA4C, SFTPD

Column: aging-16-205711-s003.pdf-7-Protein
Genes (41): ADGRG1, ADGRG2, AMY2A, AMY2B, CA4, CCL15, CD109, CD209, CD34, CDH15, CLEC14A, CRIPTO, CTSS, CX3CL1, EFNA1, ERBB4, FGF19, GOLM2, GP2, ICAM2, ICAM5, ISLR2, KLK1, LEFTY2, LGALS4, MET, NELL2, NRCAM, PECAM1, PODXL, PRSS27, PTPRM, REG1A, REG1B, SCG2, SCGN, SELE, SEMA3F, SEMA4C, SFTPA2, SFTPD

Column: aging-16-205711-s003.pdf-8-Protein
Genes (42): ADAM15, ADGRG1, ADGRG2, AMY2A, AMY2B, BST2, CA4, CCL15, CCL28, CD109, CD209, CD34, CD58, CDH17, CLEC14A, CTSS, CX3CL1, DPP10, DRAXIN, EFNA1, F2R, FCGR2B, FGF19, FGFR2, FLT4, FOLR1, GKN1, GOLM2, ICAM2, ICAM5, IDS, ISLR2, ITGA6, ITGB1, KEL, KLK1, LEFTY2, MNDA, MUC13, NELL2, NME3, NRCAM

Column: aging-16-205711-s003.pdf-12-IL19_3
Genes (31): AGRP, CA11, CCN1, CD27, CD74, CDH1, CEACAM21, CPE, CXCL13, CXCL9, F3, FASLG, FES, FOXO3, FURIN, GCNT1, GP1BA, GPNMB, GRN, GZMB, HLA-DRA, IGFBP1, KIR2DL3, LAIR1, LDLR, LEFTY2, LGALS9, LILRB4, PAG1, PCSK9, PLA2G7
